Paper: PMC4919767
Source: Rummagene, which extracts columns of genes from supplementary tables. Genes are given as human symbols even where the study used another organism, and not in the table's order.

Column: oc6b00139.nxml--framework
Caption: with H-ZSM-5 (Si/Al = 11.5) not subjected to copper exchange did not generate CH3OH (**Table 1**)  Catalytic CH4 Oxidation Rates for Various Zeolite TopologiesaMFIBEAMCM-41MORFERFAUCHA
Genes (5): FER, FAU, OPRM1, C11orf65, TCFL5
